Paper: PMC11024552
Gene lists read by software from the paper's tables and supplementary files (Rummagene). Names were converted to human gene symbols, whatever the organism studied; row order is not kept.

Column: main.nxml-Table_7-Unnamed_0
Genes (5): C6, C2, C3, C5, C4A
